Paper: PMC3664578 (part 9 of 11)
Gene lists read by software from the paper's tables and supplementary files (Rummagene). Names were converted to human gene symbols, whatever the organism studied; row order is not kept.

Column: pone.0064868.s002.xlsx-SI_FigsS1-S3-Steidl_et_al_EBVneg_HL_v_GC_increased_LIMMA_p_0_01_FC_2_n_1397
Genes (1184): AAK1, AASS, ABCB9, ABCC1, ABCC10, ABI2, ABI3BP, ABLIM2, ACOT11, ACSM2A, ACSS2, ADAM22, ADAM23, ADAM30, ADAM8, ADAM9, ADAMTS10, ADAMTS13, ADAMTS18, ADAMTS5, ADAMTS6, ADAP1, ADCY1, ADCY4, ADD1, ADD2, ADGRE1, ADGRE2, ADGRL1, ADH1B, ADM5, AEN, AGAP4, AGBL4, AGFG1, AGPAT3, AGPAT4, AHCYL1, AHNAK, AK4, AKAP12, AKAP8L, AKR1C1, AKT1S1, AKT3, ALK, ALOX15B, AMH, AMPD2, AMPH, ANGPT1, ANKRD13D, ANKRD22, ANKRD36, ANKRD52, ANO10, ANPEP, AOPEP, AP2A1, AP3B2, AP3D1, APBA2, APOBEC3G, APOE, APOL1, APOL2, APOL6, APP, AQP9, ARHGAP21, ARHGAP26, ARHGAP30, ARHGAP5, ARHGEF1, ARHGEF28, ARHGEF40, ARID3B, ARID5A, ASAP2, ASPNAT, ASTN2, ASXL1, ATF3, ATF5, ATG16L2, ATP10B, ATP1B1, ATP1B2, ATP2A2, ATP2B2, ATP2B4, ATP2C1, ATP6V0A2, ATP6V0E1, ATP6V1H, ATP8B1, ATP8B2, ATP9A, ATXN1, B2M, B4GALNT1, B4GALT1, B4GALT5, BACE1, BATF, BATF3, BCAS1, BCAT2, BCL2L1, BCL2L14, BCL3, BCL9L, BGN, BHLHE22, BMERB1, BMP1, BNC2, BRD4, BRD8, BRINP2, BRS3, BRSK1, C14orf132, C1QA, C1QB, C1QC, C1R, C20orf204, C3orf18, C5orf24, CA12, CACHD1, CACNA1D, CACNA1E, CACNB3, CACUL1, CADM1, CALM3, CALR, CAMK1D, CAMK2N2, CAMKMT, CAMSAP1, CAMSAP2, CAMTA2, CARD9, CARM1, CASKIN1, CASS4, CASZ1, CAV1, CBLN3, CBX6, CCDC102B, CCDC150, CCDC152, CCDC177, CCDC181, CCDC40, CCDC50, CCDC85C, CCL17, CCL19, CCL22, CCL4, CCL5, CCNC, CCND2, CCNT1, CCR1, CCR5, CCR7, CD109, CD274, CD36, CD40, CD44, CD70, CD80, CD84, CD86, CDC14A, CDC25A, CDC42BPB, CDK13, CDK5R2, CDKN1A, CEBPB, CEBPD, CELSR3, CEMIP, CEND1, CEP126, CES4A, CFAP57, CFAP91, CFLAR, CGN, CHST11, CHST7, CIMIP5, CISH, CIT, CLASP1, CLC, CLCN5, CLCN7, CLIP1, CLK4, CLNS1A, CLSTN3, CMAS, CNIH4, COA1, COA8, COL11A2, COL1A1, COL1A2, COL3A1, COL6A1, COL6A3, COL6A5, COL6A6, COL7A1, COL9A2, COX5B, COXFA4L3, CPB2, CPD, CPEB2, CPNE4, CPNE7, CPNE8, CPSF2, CPVL, CRLF2, CRYBA1, CSF1, CSF1R, CTNND2, CTNS, CTSB, CTSC, CTTN, CX3CL1, CX3CR1, CXADR, CXCL2, CXCL9, CXCR3, CYB561, CYP19A1, CYP1A2, CYP27B1, CYP2C18, CYP3A5, CYP4F12, CYP4Z1, CYTH2, DAND5, DBN1, DCAF4L1, DCAF8, DCBLD1, DCN, DCX, DDHD1, DDIT4, DDR1, DDRGK1, DENND4C, DENND5A, DGAT2, DGKG, DGKQ, DHRS2, DHX34, DIXDC1, DLGAP4, DLX4, DMRTC2, DNAH3, DNAJC7, DNASE1L3, DNASE2, DND1, DNMT3A, DNPEP, DOK2, DPP4, DPY19L1, DPYSL2, DRC9, DST, DTNA, DTX3, DUSP1, DUSP16, DUSP4, DUSP5, DUSP8, DVL1, DYNC2LI1, E2F3, EBI3, ECHDC3, EEF1D, EEF2K, EFEMP2, EFNA5, EGFL6, EGFR, EGLN3, EGR1, EHBP1, EHF, ELAVL2, ELAVL3, ELF3, ELOVL7, ELP2, EMILIN2, EML1, EML2, EMP3, ENO3, ENTPD6, ENTREP3, EP400, EPB41L5, EPDR1, EPG5, EPHA10, EPHB1, EPHB3, EPN2, EPOP, ERC2, ERF, ESR1, ETS2, ETV6, EXOSC2, F12, F13A1, FABP6, FAM133A, FAM161A, FAM161B, FAM186A, FAM219A, FAM222B, FAM78B, FANCD2, FBF1, FBRSL1, FBXL16, FBXL19, FBXO40, FBXO6, FBXW12, FDXR, FER, FGF9, FGFR1, FGGY, FGR, FKBP4, FLRT3, FLT3LG, FLVCR2, FMO2, FNBP1L, FNIP2, FOSB, FOSL2, FOXA3, FOXC1, FOXD1, FOXO3, FPR1, FRMD4A, FSCN1, FSTL3, FUS, FUT4, FUT7, FZD2, G6PC3, GAB2, GABRB3, GAD1, GADD45A, GAK, GALNT15, GAP43, GAREM1, GBP2, GDF11, GGA1, GGT1, GHRL, GIPC1, GLDC, GNA15, GNGT1, GNL3L, GOLGA2, GOLIM4, GOLM1, GP6, GPA33, GPATCH2L, GPHN, GPM6B, GPR132, GPR137, GPR153, GPR155, GPR171, GPR26, GPRIN2, GPSM1, GRAMD1A, GREM2, GRIN2A, GRIN2D, GRK4, GRM7, GSPT1, GSS, GZMB, GZMH, HAPLN3, HAUS2, HDGFL3, HEATR6, HECTD1, HELB, HEMK1, HERC5, HEXIM1, HIPK2, HIVEP3, HK2, HK3, HLX, HNF1B, HNRNPC, HOMER1, HOXA10, HOXB9, HOXC4, HOXC6, HOXD13, HOXD8, HS6ST3, HSD3B7, HSF4, HSP90B1, HSPA6, HSPB8, HYDIN, ICAM1, ID2, ID4, IDS, IDUA, IER3, IFFO2, IFITM1, IFNAR2, IGF1R, IGF2BP1, IGF2BP2, IGF2R, IGSF3, IGSF6, IKZF4, IL13, IL13RA1, IL15, IL15RA, IL17RA, IL18BP, IL1B, IL1R1, IL1R2, IL1RAPL1, IL22RA2, IL26, IL2RA, IL3RA, IL4I1, IL5RA, IL6, IL7R, INHBA, INHBE, INPP1, INSM2, IRF1, IRF5, ISL1, ISX, ITGAX, ITGB5, ITPK1, ITPRIPL2, JAG1, JAG2, JAKMIP1, JAKMIP2, JAM2, JAML, JPH4, JUN, JUNB, JUND, KAT2A, KAT6A, KAZN, KCND3, KCNE4, KCNJ2, KCNJ6, KCNK1, KCNK10, KCNN2, KCNQ2, KCNT2, KCP, KCTD17, KDELR1, KDM6B, KDSR, KIAA1549L, KIF23, KIF5A, KIFC2, KIRREL2, KLC2, KLF7, KLF9, KLHDC9, KLHL17, KLHL28, KMT5C, KNOP1, KSR1, KTN1, LAIR2, LDB3, LDLR, LEF1, LFNG, LGALS2, LHB, LHFPL4, LILRB3, LIMD1, LIN28A, LINS1, LITAF, LMLN, LMNA, LMNTD2, LOC102724197, LOX, LOXL3, LPIN2, LRFN3, LRP2, LRPPRC, LRRC37A3, LRRFIP1, LRRFIP2, LRRN3, LRRTM2, LTA, LUM, LY75, LZTS2, MACF1, MACIR, MAFF, MAFG, MAGEB2, MAGI1, MAML2, MANEAL, MAOA, MAP2K7, MAP3K13, MAP3K19, MAP4, MAP6, MAP7D3, MAPK11, MAPKAPK3, MAPKBP1, MARCKS, MARVELD2, MARVELD3, MAST4, MAZ, MB21D2, MBD3L1, MBD6, MBOAT2, MBOAT7, MCOLN3, MCTP1, MDH1, MED25, MEIOC, MEIS1, MEOX1, MGLL, MGRN1, MGST3, MICAL2, MIER2, MIIP, MINDY1, MINK1, MLEC, MLLT3, MLLT6, MMD, MMP14, MNX1, MOB3B, MORF4L2, MPPED2, MPV17L, MROH6, MRPL38, MRPL41, MRPS5, MS4A6A, MSRB3, MT-ND2, MT-ND6, MT1E, MT1F, MT1G, MT1H, MT1HL1, MT1X, MT2A, MTA1, MUC1, MUCL1, MUCL3, MVB12B, MXRA8, MYADM, MYBPC2, MYCBPAP, MYCL, MYO10, MYO19, MYO1C, MYO1F, MYO1G, MYO3B, MYOCD, MYOF, MYPOP, MZF1, MZT2B, N4BP2L1, N4BP2L2, NAA25, NAA30, NAAA, NABP1, NANOG, NAPSA, NASP, NAV1, NAV2, NBL1, NCAN, NDUFB1, NDUFS8, NEK10, NEURL3, NEXN, NFAM1, NFAT5, NFATC2IP, NFIB, NFIC, NFIL3, NFIX, NFKBIA, NFKBID, NHLH1, NIBAN2, NICOL1, NIPSNAP1, NLN, NLRC5, NMT2, NOD1, NOD2, NOL3, NOL4L, NOP16, NPDC1, NPEPL1, NPTX1, NR2F2, NRG2, NRIP3, NRN1, NRP2, NSF, NT5DC3, NT5DC4, NTNG2, NTRK3, NUDT3, NUP62, NXNL1, NXPH3, OCIAD1, ODAD1, ONECUT2, OPA3, OPCML, OPHN1, OSBPL6, OSM, OSR2, OTUD7B, OXTR, P4HA2, PAAF1, PAGR1, PAK1, PAK3, PAQR6, PAQR7, PARP10, PARVB, PATL1, PBRM1, PBX1, PCBP2, PCBP4, PCDHA9, PCED1A, PCGF2, PCNX1, PCOLCE, PCSK5, PDCD6, PDE4A, PDE4C, PDE4DIP, PDGFB, PDGFRA, PDLIM5, PDXK, PERP, PFKP, PGAP1, PGF, PGM5, PHF21B, PHKA1, PHLDA2, PHLDB1, PIEZO1, PIGT, PIK3R5, PITX1, PLA1A, PLA2G12B, PLA2G4C, PLA2G4F, PLAU, PLAUR, PLEKHA5, PLEKHG4, PLIN5, PLOD3, PLP2, PLSCR3, PLXNC1, PLXND1, PML, PNPLA3, POLR1B, PORCN, POTEM, PPFIA3, PPFIBP1, PPP1R12B, PPP1R13L, PPP1R9A, PPP2R1B, PPP6R2, PPT2, PRAME, PRDM13, PRDX2, PRKAB2, PRL, PRMT2, PROSER2, PROX1, PRR11, PRR5L, PRRC2C, PRRT2, PRRT3, PRSS16, PSEN2, PSG6, PSMD7, PSME2, PSME4, PSTPIP2, PTCD1, PTCD3, PTGER4, PTP4A3, PTPN1, PTPN9, PTPRF, PTPRG, PTPRO, PXDC1, QKI, QNG1, QSOX1, RAB11FIP3, RAB13, RAB3C, RAB3IP, RAB6A, RALB, RAPGEF2, RAPH1, RARA, RASAL2, RASEF, RASSF4, RBFOX1, RBMS1, RBPJ, RCAN2, RCN1, RDH11, RDH13, RECK, RFFL, RFPL2, RGS14, RHBDD1, RHBDF1, RHEBL1, RHOBTB3, RHOF, RIDA, RILPL1, RIMKLA, RIMS2, RIOK3, RIPOR1, RNF122, RNF145, RNF157, RNF182, RNF183, RNF19A, RNF207, RNF213, RNF31, RNF34, RORA, RORC, RPL27A, RPL35A, RPL37A, RPL38, RPS11, RPS19, RTCB, RTN1, RTN2, RUNX2, RUNX3, RXRA, RYBP, SALL4, SAMHD1, SATB1, SCARB2, SCD5, SCLY, SCN11A, SCN1B, SCUBE3, SDK2, SEC14L3, SEC61A2, SECTM1, SEL1L3, SELPLG, SEMA3F, SEMA4C, SEMA4F, SEMA6A, SEPTIN8, SERPINA1, SERPINB1, SERPINB6, SERPINE1, SETD1B, SEZ6L, SFTPB, SFXN3, SFXN5, SGCD, SGPL1, SGSH, SH2D2A, SH3RF2, SHANK3, SHB, SHC4, SHOX2, SHROOM1, SIGMAR1, SIK3, SIM1, SIM2, SIRT2, SKAP2, SKI, SLAMF8, SLC11A2, SLC13A4, SLC16A3, SLC19A1, SLC1A3, SLC20A1, SLC22A3, SLC22A4, SLC25A16, SLC25A23, SLC25A29, SLC26A11, SLC26A4, SLC27A2, SLC2A6, SLC30A3, SLC35D4, SLC35E1, SLC35E2B, SLC35F1, SLC35G3, SLC37A3, SLC39A6, SLC39A8, SLC4A11, SLC4A4, SLC5A3, SLC5A7, SLC60A2, SLC7A1, SLC7A11, SLC7A8, SLC8A1, SLC9A5, SLCO1A2, SLITRK6, SMAD6, SMARCA4, SMG7, SNAP25, SNF8, SNPH, SNRPN, SNW1, SOCS1, SOCS2, SOCS3, SOD2, SORBS3, SORD, SOX11, SOX13, SOX4, SOX6, SPATA24, SPG7, SPIRE1, SPPL3, SPTAN1, SQSTM1, SRCIN1, SRD5A3, SREK1, SRGAP1, SRGAP2C, SRRM2, SRRM4, SSX7, ST8SIA4, STAT1, STAT5A, STEAP1, STEAP1B, STEAP3, STK24, STK32A, STK33, STMN3, STMN4, STOML1, SULF2, SUN1, SUOX, SV2A, SV2C, SVEP1, SYCE1L, SYDE1, SYMPK, SYT13, SYTL3, TAB3, TAGLN2, TAOK1, TAP1, TBC1D22B, TBX21, TBX5, TDG, TENM2, TFPI2, TGFB2, TGFBI, TGFBR3, TGM1, THBD, THRA, THSD7A, THY1, TIMCC, TIMM8A, TIMP1, TJP2, TLE1, TLR8, TMEFF2, TMEM106A, TMEM106C, TMEM164, TMEM198, TMEM212, TMEM217, TMEM273, TMEM43, TMEM63B, TMEM97, TMIGD2, TMOD1, TMTC1, TNFAIP2, TNFAIP3, TNFAIP6, TNFRSF10B, TNFRSF11A, TNFRSF12A, TNFRSF8, TNFSF10, TNIP2, TNN, TNPO2, TNRC18, TNRC6A, TPRN, TRA2A, TRAFD1, TRAPPC13, TRD, TRIM10, TRIM15, TRIM33, TRIM4, TRIM46, TRPC1, TRPM3, TSHZ2, TSHZ3, TSLIG3A, TSPAN16, TSPAN4, TSPAN5, TSR1, TTC39A, TTLL6, TUBA1A, TUBA1B, TULP3, TVP23A, TXN, TYMP, UBAP2L, UBE2B, UBE2I, UBE2Z, UBXN2A, UGP2, UNC5B, UNC5D, UPB1, USP10, USP2, USP31, USP34, USP6, VAPB, VASH1, VASH2, VAV2, VIL1, VPS37C, VPS9D1, VSIG10, VSIG10L, VSIG4, VSTM2L, VSX1, WARS1, WHR1, WIF1, WNK4, WNT2, WNT5A, WT1, WWC1, XBP1, XPO7, XYLT2, YBX3, YIPF2, YWHAH, YY1AP1, ZBTB32, ZBTB7A, ZC3H12C, ZC3H7B, ZDHHC11, ZDHHC18, ZEB2, ZFC3H1, ZFHX3, ZMAT3, ZMIZ2, ZMYM6, ZNF160, ZNF333, ZNF358, ZNF444, ZNF462, ZNF496, ZNF503, ZNF512B, ZNF536, ZNF541, ZNF579, ZNF609, ZNF618, ZNF785, ZNF827, ZYG11A

Column: pone.0064868.s002.xlsx-SI_FigsS1-S3-Top_484_increased_n_484_1
Genes (430): AAK1, ABCC10, ABI3BP, ADAM23, ADAM8, ADAMTS6, ADCY1, ADGRE1, AGBL4, AGPAT3, AGPAT4, AHCYL1, AHNAK, AKAP12, ALK, AMPH, ANKRD22, AP3D1, APOL1, APOL2, APP, AQP9, ARHGAP26, ARHGEF40, ARID5A, ASAP2, ATF3, ATF5, ATG16L2, ATP1B1, ATP6V0A2, ATP6V0E1, B2M, B4GALT5, BATF, BATF3, BCAS1, BCL2L1, BCL2L14, BCL3, BGN, BHLHE22, BRINP2, C1QB, C5orf24, CA12, CACHD1, CALR, CAMK1D, CAMSAP1, CARM1, CASZ1, CBX6, CCDC50, CCDC85C, CCL17, CCL19, CCL22, CCL5, CCND2, CCR7, CD274, CD44, CD80, CD86, CDC42BPB, CDKN1A, CEBPB, CELSR3, CES4A, CFAP91, CFLAR, CHST7, CISH, CLASP1, CLC, CLCN5, CLK4, CLNS1A, COL1A1, COL1A2, COL3A1, COL6A3, COL6A5, COL6A6, COL7A1, COL9A2, COXFA4L3, CPB2, CPNE4, CPVL, CSF1, CTSB, CTSC, CTTN, CX3CL1, CXCL9, CXCR3, CYB561, CYP19A1, CYP27B1, CYP4Z1, CYTH2, DCBLD1, DDHD1, DDIT4, DDR1, DENND5A, DHRS2, DLX4, DNMT3A, DRC9, DST, DTNA, DUSP1, DUSP4, DUSP5, DYNC2LI1, EBI3, EGFL6, EHF, ELAVL2, ELOVL7, EMILIN2, EML1, EMP3, ENO3, EP400, EPDR1, EPHB1, EPOP, ERC2, ETV6, F12, F13A1, FABP6, FAM186A, FAM78B, FGGY, FGR, FNBP1L, FNIP2, FOSL2, FOXC1, FOXD1, FSCN1, FUS, GAD1, GAP43, GLDC, GNA15, GOLIM4, GPR132, GPR171, GPR26, GRIN2A, GZMB, HDGFL3, HERC5, HIPK2, HK2, HK3, HOXC6, ICAM1, ID2, IER3, IFFO2, IGF1R, IGF2BP1, IGF2BP2, IGSF3, IGSF6, IKZF4, IL13, IL13RA1, IL15, IL1R1, IL1R2, IL22RA2, IL26, IL2RA, IL4I1, IL5RA, IL6, INHBA, INHBE, IRF1, ISL1, ISX, ITGAX, ITPRIPL2, JAKMIP1, JAML, JPH4, JUN, JUNB, KAZN, KCND3, KCNJ2, KCNN2, KCNQ2, KDSR, KIAA1549L, KIF5A, KSR1, LDLR, LGALS2, LIMD1, LMNA, LRP2, LRPPRC, LRRTM2, LTA, LUM, MAGEB2, MAGI1, MAML2, MAOA, MAP3K13, MAP6, MAPK11, MAPKBP1, MARVELD2, MAST4, MB21D2, MCOLN3, MEIOC, MEIS1, MGST3, MICAL2, MMD, MORF4L2, MPPED2, MRPS5, MT-ND2, MT-ND6, MT1H, MT1X, MT2A, MUC1, MYBPC2, MYO1G, MYOF, N4BP2L1, NAA25, NAPSA, NAV1, NEXN, NFAT5, NFIB, NFIC, NFIL3, NFKBIA, NFKBID, NHLH1, NICOL1, NLN, NOL3, NOL4L, NSF, NT5DC4, NTRK3, OPHN1, OSBPL6, OTUD7B, OXTR, P4HA2, PAGR1, PAK1, PAK3, PARVB, PCED1A, PCGF2, PCNX1, PCSK5, PDGFRA, PERP, PGAP1, PHF21B, PHKA1, PHLDA2, PLA1A, PLEKHA5, PNPLA3, PPFIBP1, PPP2R1B, PPP6R2, PRAME, PRDM13, PRRT3, PSMD7, PTGER4, PTP4A3, PTPRG, PTPRO, PXDC1, RAB11FIP3, RAB13, RAB3IP, RAB6A, RAPGEF2, RASSF4, RCAN2, RCN1, RDH11, RFFL, RHEBL1, RHOF, RIMS2, RNF157, RNF183, RNF207, RNF213, RORA, RORC, RPL37A, RPL38, RTN1, RUNX2, RYBP, SAMHD1, SATB1, SCD5, SEC61A2, SEMA4C, SEMA6A, SERPINA1, SERPINB6, SHROOM1, SIM1, SLAMF8, SLC11A2, SLC13A4, SLC19A1, SLC20A1, SLC22A4, SLC25A16, SLC25A29, SLC26A4, SLC27A2, SLC2A6, SLC35E2B, SLC37A3, SLC4A11, SLC5A3, SLC7A11, SLCO1A2, SMAD6, SNAP25, SOCS1, SOCS2, SOCS3, SOD2, SORD, SOX11, SOX4, SOX6, SPG7, SPIRE1, SPPL3, SQSTM1, SREK1, SRGAP1, STAT1, STAT5A, STEAP1, STEAP1B, STEAP3, STMN3, SUN1, SV2A, SV2C, SYMPK, SYTL3, TAP1, TDG, TENM2, TFPI2, TGFBR3, THY1, TIMM8A, TIMP1, TLE1, TLR8, TMEFF2, TMEM106A, TMEM217, TMEM273, TMEM43, TMTC1, TNFAIP2, TNFAIP3, TNFAIP6, TNFRSF10B, TNFRSF11A, TNFRSF8, TNPO2, TNRC6A, TRD, TRIM10, TRIM15, TRIM4, TRIM46, TRPC1, TTC39A, TTLL6, TUBA1A, TXN, UBE2Z, UPB1, VASH2, VSIG10, VSTM2L, WNT2, WNT5A, WT1, XBP1, XYLT2, YBX3, YIPF2, ZBTB32, ZBTB7A, ZC3H12C, ZDHHC11, ZEB2, ZFHX3, ZNF503, ZNF512B, ZNF785, ZYG11A

Column: pone.0064868.s002.xlsx-SI_FigsS1-S3-Top_640_decreased_n_640
Genes (596): ABLIM1, ABRAXAS1, ACTB, ACYP2, ADA, ADAM28, ADARB1, ADD3, ADGRG5, ADH5, AFF3, AICDA, AIG1, AKAP11, AKAP19, ALDH2, ALOX5, ALYREF, AMIGO2, ANAPC10, ANKRD29, ANP32E, APLP2, ARFGEF2, ARHGAP11A, ARHGAP19, ARHGAP44, ARHGDIB, ARL5A, ARPC3, ASB13, ASF1A, ASPH, ATF1, ATM, ATMIN, ATOSA, ATP10D, ATP2A3, ATP5MG, B3GALNT1, BACH2, BAG2, BANK1, BARD1, BCAR3, BCOR, BEND4, BEX4, BIK, BLK, BLNK, BLOC1S6, BMP2K, BNIP2, BPNT1, BRIP1, BRWD1, BTG2, BTNL9, C6orf62, CAMK2D, CAPRIN1, CASD1, CCDC126, CCDC138, CCDC141, CCDC18, CCDC186, CCDC28A, CCDC34, CCDC69, CCDC88A, CCNA2, CCNE2, CCNG2, CCP110, CD180, CD19, CD22, CD27, CD38, CD48, CD52, CD72, CD79A, CD79B, CD9, CDCA7L, CDK1, CDK5R1, CDKN2C, CDKN3, CDV3, CENPQ, CENPU, CEP57, CFAP251, CFL2, CKAP2, CLCN4, CLEC2D, CLIC4, CLU, CMPK2, CNOT8, COBLL1, COCH, COMMD8, CORO1A, COTL1, CPM, CPNE3, CPNE5, CR1, CR2, CREM, CRNKL1, CTDSPL2, CUL3, CWF19L2, CXCL14, CXXC5, CYB5R4, DAAM1, DCK, DCPH1, DEF8, DENND5B, DEPDC1, DEPDC1B, DESI2, DHRS9, DHX15, DIPK1A, DLAT, DNAJB9, DNAJC10, DOCK11, DOCK8, DOK3, DRAM2, DRC8, DSP, DZIP1, E2F5, EAF2, EBF1, EDEM1, EEIG2, EIF5A, ELF1, ELK3, EMB, EML6, ENDOD1, EPHX2, ESR1, ESRRG, ETNK1, EVI2A, EVI2B, EXOC5, EZR, FAM107B, FAM117B, FAM149B1, FAM3C, FAM76B, FBXO8, FCAMR, FCRL1, FCRL2, FCRL3, FCRL5, FCRLA, FDCSP, FEZ1, FGD6, FGFR1OP2, FLI1, FNTA, FOXO1, FUCA1, FYTTD1, GAPDH, GAPT, GATM, GCHFR, GCSAM, GDI2, GEM, GFOD1, GGA2, GIMAP2, GIN1, GJA1, GLIPR1, GLRX, GLRX3, GMDS, GNA13, GNB5, GOLM2, GON7, GPNMB, GPR160, GPR18, GPX7, GZF1, HACD2, HADH, HAT1, HAUS1, HDAC9, HDDC2, HHEX, HIVEP2, HLA-DQB1, HLA-DRA, HLTF, HMCES, HMGB1, HOPX, HPGD, HS2ST1, HSP90AB1, HSPA8, HTR3A, ID3, IDE, IFNLR1, IGF1, IGL, IL16, ILF2, INPP5A, INPP5D, IPO5, IRAG2, IRF8, IRS1, ITGB1, ITGB3BP, ITGB8, JAK1, JAZF1, JCHAIN, JMJD1C, KANK1, KANK2, KAT2B, KATNAL1, KBTBD8, KCNQ5, KIF11, KIF18A, KLF12, KLHL14, KLHL24, KLHL29, KLHL5, KLHL6, KMO, KRCC1, LACTB2, LAPTM5, LCK, LCP1, LMO2, LPP, LPXN, LRIG1, LRRC34, LRRK2, LSM10, LY86, LYPLA1, LYPLAL1, LYSMD2, LZIC, MACROD2, MAD2L1, MAL2, MALT1, MAML3, MANEA, MAP2, MAP4K4, MARCHF1, MARCKSL1, MARF1, MATN2, MBD4, MBNL1, MBNL2, MBNL3, MCC, MCTP2, MDFIC, MED21, MED30, MEF2C, METAP2, METTL18, METTL21A, MFN1, MIOS, MME, MND1, MS4A1, MS4A7, MSH2, MTF2, MTM1, MYBL1, MYO1E, MZB1, NAA50, NAP1L5, NDC1, NEIL1, NET1, NFATC1, NFATC3, NFYB, NIBAN3, NIN, NLK, NLRC3, NLRP4, NME7, NRIP1, NUDT21, NUP88, NXPE3, ODC1, OGFRL1, OGG1, OSBPL10, OSBPL11, OTUB1, P2RX5, P2RY12, P2RY8, PAG1, PAPOLA, PAPPA, PARPBP, PAWR, PBK, PCED1B, PCOLCE2, PDGFD, PDSS2, PEX2, PGK1, PHTF2, PIBF1, PIK3AP1, PIK3CG, PIKFYVE, PIP4K2A, PITPNC1, PKHD1L1, PLCB4, PLCG2, PLCL2, PLEKHA2, PLEKHF2, PLEKHG1, PM20D2, PNOC, POLE3, POU2AF1, POU2F2, PPP1R2, PPP2R5C, PPP3CA, PPP3CB, PRDM10, PRDM15, PRDX2, PRKACB, PRKCB, PRKCD, PRKD3, PRPSAP2, PRUNE2, PSIP1, PSMA8, PTEN, PTP4A2, PTPRC, PTS, PUS10, PXK, QPCT, RAB1A, RAB2A, RAB30, RAB4A, RAB8B, RABEP1, RABGAP1L, RALGPS2, RAPGEF5, RARRES1, RASGEF1A, RASGRP3, RASSF6, RBBP4, RBM12, RBMS3, RC3H2, RCAN3, RCBTB2, RCHY1, RCOR1, RCSD1, REL, RFC1, RFC3, RGS13, RGS5, RHOA, RHOH, RHOQ, RIPOR2, RMI1, RNF141, RNGTT, ROCK2, RPA1, RPAP3, RPF1, RPL3, RPRD1A, RRAS2, RTN4IP1, RUBCNL, RWDD2B, SC5D, SCARA3, SCOC, SCP2, SEC62, SEL1L3, SELENOP, SELENOT, SERPINE2, SERPINI1, SET, SETDB2, SGMS1, SGPP1, SH3BP5, SH3GLB1, SH3RF1, SIAH2, SKAP2, SKIC8, SLBP, SLC15A2, SLC16A6, SLC1A2, SLC1A4, SLC30A4, SLC40A1, SMAD9, SMARCA4, SMC2, SMC4, SMDT1, SMIM14, SMIM15, SMIM20, SMOC2, SNX1, SNX2, SNX3, SNX5, SORL1, SOX8, SPARC, SPC25, SPINK2, SPOPL, SPRED2, SSBP2, SSPN, ST6GAL1, STAP1, STK17A, STK17B, STK39, STMP1, STRBP, STS, STX11, STX7, SUCLA2, SUCLG2, SUSD3, SWAP70, SYBU, SYK, SYNCRIP, SYNE1, SYNE2, SYNJ2, SYNM, SYPL1, SYT17, SYTL1, TAF1A, TAF5, TAGAP, TASOR2, TBC1D1, TBL1XR1, TBPL1, TCEA1, TCL1A, TDP2, TERF2, TEX9, TF, TGFBR2, TIMD4, TLR10, TMEM131L, TMEM150C, TMEM243, TMEM64, TMOD2, TMSB15A, TMT1A, TNFAIP8, TNFRSF17, TOX, TPD52, TRAF5, TRAPPC11, TRIM59, TTC9, TUBGCP3, TXLNG, TXNDC9, UBE2G1, UBE2J1, UBE2Q2, UBR5, UCHL1, UGP2, UGT8, UQCRC2, USF3, USP1, USP53, USP6NL, USPL1, VAV3, VIT, VNN2, VPREB3, VTA1, WAPL, WIPF1, WLS, ZBTB14, ZBTB44, ZCCHC7, ZFAND4, ZFP3, ZHX2, ZMAT1, ZMYM1, ZNF106, ZNF107, ZNF117, ZNF141, ZNF165, ZNF253, ZNF280D, ZNF302, ZNF318, ZNF415, ZNF439, ZNF600, ZNF608, ZNF682, ZNF711, ZNF738, ZNF83, ZNF91

Column: pone.0064868.s002.xlsx-SI_FigsS1-S3-Top_484_decreased_n_484_1
Genes (449): ABLIM1, ABRAXAS1, ACTB, ACYP2, ADA, ADAM28, ADARB1, ADD3, ADGRG5, AFF3, AICDA, AIG1, AKAP11, AKAP19, ALOX5, AMIGO2, ANAPC10, ANKRD29, ANP32E, ARHGDIB, ARL5A, ASB13, ASF1A, ASPH, ATF1, ATM, ATOSA, ATP10D, ATP2A3, ATP5MG, B3GALNT1, BACH2, BAG2, BANK1, BARD1, BCAR3, BEND4, BEX4, BIK, BLK, BLNK, BLOC1S6, BNIP2, BPNT1, BRWD1, BTNL9, C6orf62, CASD1, CCDC126, CCDC141, CCDC18, CCDC28A, CCDC69, CCDC88A, CCNA2, CCNE2, CCNG2, CD180, CD19, CD22, CD27, CD38, CD52, CD72, CD79A, CD79B, CD9, CDCA7L, CDK5R1, CDKN2C, CDKN3, CDV3, CENPU, CEP57, CFAP251, CKAP2, CLCN4, CLEC2D, CLIC4, CLU, CMPK2, COBLL1, COMMD8, CORO1A, COTL1, CPM, CPNE3, CPNE5, CR1, CR2, CREM, CTDSPL2, CUL3, CXCL14, CXXC5, DCK, DCPH1, DEF8, DENND5B, DEPDC1, DHRS9, DHX15, DNAJC10, DOCK11, DOCK8, DRC8, DSP, E2F5, EAF2, EBF1, EDEM1, EEIG2, ELF1, ELK3, EML6, EPHX2, EVI2A, EVI2B, EXOC5, EZR, FAM107B, FAM117B, FAM149B1, FAM3C, FAM76B, FBXO8, FCAMR, FCRL1, FCRL2, FCRL3, FCRL5, FCRLA, FDCSP, FGD6, FGFR1OP2, FLI1, FOXO1, FYTTD1, GAPDH, GAPT, GATM, GCHFR, GCSAM, GDI2, GEM, GFOD1, GGA2, GIMAP2, GIN1, GJA1, GLIPR1, GLRX3, GMDS, GNA13, GPR160, GPR18, HADH, HAT1, HAUS1, HDAC9, HDDC2, HHEX, HLA-DRA, HLTF, HMCES, HPGD, HS2ST1, HSP90AB1, HSPA8, HTR3A, ID3, IFNLR1, IGF1, IGL, IPO5, IRAG2, IRF8, IRS1, ITGB1, ITGB3BP, JAK1, JAZF1, JCHAIN, JMJD1C, KANK1, KAT2B, KATNAL1, KBTBD8, KCNQ5, KIF18A, KLF12, KLHL14, KLHL29, KLHL5, KLHL6, KMO, KRCC1, LACTB2, LAPTM5, LCK, LCP1, LMO2, LPP, LPXN, LRIG1, LRRC34, LRRK2, LSM10, LY86, LYPLA1, LYPLAL1, LYSMD2, LZIC, MACROD2, MAD2L1, MAL2, MALT1, MAML3, MANEA, MAP2, MAP4K4, MARCHF1, MARF1, MATN2, MBD4, MBNL2, MBNL3, MCC, MCTP2, MDFIC, MED21, MED30, MEF2C, METAP2, METTL21A, MIOS, MME, MND1, MS4A1, MS4A7, MSH2, MTF2, MYBL1, MYO1E, MZB1, NAP1L5, NDC1, NEIL1, NFATC1, NFATC3, NFYB, NIBAN3, NIN, NLK, NLRC3, NLRP4, NRIP1, NUP88, NXPE3, ODC1, OGFRL1, OSBPL10, OSBPL11, OTUB1, P2RX5, P2RY12, P2RY8, PAG1, PAPOLA, PAPPA, PARPBP, PAWR, PBK, PDGFD, PDSS2, PEX2, PGK1, PHTF2, PIBF1, PIK3AP1, PIK3CG, PKHD1L1, PLCG2, PLEKHA2, PLEKHF2, PLEKHG1, PM20D2, PNOC, POLE3, POU2AF1, POU2F2, PPP2R5C, PPP3CA, PRDM10, PRDM15, PRDX2, PRKACB, PRKCB, PRKCD, PRKD3, PRPSAP2, PRUNE2, PSIP1, PSMA8, PTEN, PTPRC, PXK, QPCT, RAB1A, RAB4A, RAB8B, RABEP1, RABGAP1L, RALGPS2, RARRES1, RASGEF1A, RASGRP3, RASSF6, RBBP4, RBM12, RBMS3, RCAN3, RCBTB2, RCHY1, RCOR1, RCSD1, RFC1, RGS13, RGS5, RHOA, RHOH, RHOQ, RIPOR2, RPA1, RPAP3, RPRD1A, RRAS2, RUBCNL, SCARA3, SCOC, SEC62, SEL1L3, SELENOP, SELENOT, SERPINE2, SET, SETDB2, SGMS1, SGPP1, SH3BP5, SH3GLB1, SH3RF1, SIAH2, SKAP2, SLBP, SLC15A2, SLC16A6, SLC1A2, SLC1A4, SLC30A4, SLC40A1, SMAD9, SMC2, SMIM14, SMIM15, SMIM20, SNX1, SNX2, SNX3, SORL1, SOX8, SPARC, SPINK2, SPOPL, SPRED2, SSBP2, SSPN, ST6GAL1, STAP1, STK17A, STK17B, STK39, STRBP, STS, STX7, SUSD3, SWAP70, SYBU, SYK, SYNE1, SYNE2, SYNM, SYPL1, SYTL1, TAF5, TAGAP, TASOR2, TBC1D1, TBL1XR1, TCEA1, TCL1A, TERF2, TEX9, TGFBR2, TLR10, TMEM131L, TMEM150C, TMEM243, TMEM64, TMOD2, TMSB15A, TMT1A, TNFAIP8, TNFRSF17, TOX, TPD52, TRAF5, TRAPPC11, TRIM59, TTC9, TXNDC9, UBE2G1, UBE2J1, UBE2Q2, UGP2, UGT8, UQCRC2, USP53, USP6NL, VAV3, VNN2, VPREB3, VTA1, WLS, ZBTB14, ZCCHC7, ZFAND4, ZMAT1, ZMYM1, ZNF107, ZNF141, ZNF165, ZNF280D, ZNF318, ZNF415, ZNF439, ZNF600, ZNF83, ZNF91
